Source: Rummagene, which extracts columns of genes from supplementary tables. Genes are given as human symbols even where the study used another organism, and not in the table's order.

Genes (10): MYH8 UNC45B CACNB1 SYNPO2 LDB3 TNNT3 MYH3 MYBPC1 NEB MYH7
Column: JCSM-16-e70116-s001.docx-4-Protein

Paper: PMC12598300
